Source: Rummagene, which extracts columns of genes from supplementary tables. Genes are given as human symbols even where the study used another organism, and not in the table's order.

Genes (640): TNKS2 FAM120A PIAS3 ABCC6 BUB1 IL24 WDR70 CELF1 PRKACA REXO2 PRKAR1A E2F7 TENT2 HECTD1 TMCO1 TIA1 LAMA1 RPS8 RAN DPY19L3 BTN2A2 SMIM20 HTR2B DPY19L4 CTPS1 STMN1 TPD52 UBE2NL GTF2F1 FASN ABCA5 SERPINE2 WDR46 CDK9 SDCBP CDC73 CLASP1 TERF1 UHRF2 STOM ATPAF1 RPN2 PRRC2C DEGS1 CDC16 PRDX4 SNX30 YES1 PEG10 MYO9B PSMC3 CCDC50 NFE2L1 STRIP1 FKBP1A ALYREF GTF2E2 COPB2 SCIN INTS1 ATP6V0A1 CCDC88A AHNAK AMOTL1 HNRNPA1L2 RPS3 POLD2 OSBPL2 DIAPH3 AGAP3 CCNT2 NAV2 KLHL11 ABHD17B MRTO4 ARMCX3 NUDCD2 IGF2BP2 TTC13 PATZ1 BUB3 DNAAF5 PES1 JAK2 PPFIBP1 FBXO11 SLC35B1 IRS2 LIN37 DCT CD99L2 TMEM209 C10orf88 POLR2A XDH TRAPPC2L MTMR6 PCGF1 MCRS1 EIF4G1 CENPE ERCC5 CIZ1 POLR2H HNRNPA3 ANKLE2 CAPRIN1 EIF1B SACK1D SVEP1 ZC3HAV1 HLA-DPA1 NUP93 EDEM1 ELAC2 NOL7 LMNA NEK6 SLC4A2 HNRNPF PTGR1 MARCKS RPL10A VEPH1 PMEL PSMC2 NCOA4 EEF1A1 PLEC ZNF598 TXN ERBIN TOLLIP CDCA8 MYO1C ETS1 COX4I1 TOPORS IPMK APLP2 NUP42 MDM2 EIF2AK2 PTRH2 KRT10 RAD18 MCC SCAF4 LTBR SPHK1 KRT28 PHF12 TRIM24 PUF60 DAAM2 PLEKHB2 CCZ1B BCAS2 WDR36 MYH9 GLUD1 HLA-DOA XPO1 NDC80 CSTF1 RHEB LAS1L ACSL1 SATB2 AMD1 COX5B ALB EPS15 MLPH ZMIZ2 ATAD2 MTCL2 CUL4B RPL9 SNAPIN BCL2L1 SF3B3 FEM1C PFDN6 CDKN2A PKN1 KLHL42 DDX5 FXR1 NOP53 ZC3H7A SPTLC2 GINS3 MAP3K1 APOOL TLK2 PNPLA6 ID4 ECT2 MKI67 HPS3 SLC5A6 HIGD2A MTREX ZBTB40 CANX FAM114A1 SAR1A PXN MLANA KRT1 DNMT1 GNPNAT1 MUL1 DCBLD2 PTBP1 XRCC5 NUP35 PSMB4 APOO EIF3L STRIP2 CDC5L SEPTIN8 FTO UBE2Q1 DGKZ GPAA1 TNKS SEPTIN9 PTOV1 CEBPZOS NRROS PRRC2A G3BP1 RPS29 PCMT1 PSMA3 SLC25A32 LRRC59 LZTS1 ZNF697 TULP4 COPA TRRAP FAR1 AKAP12 TOP1MT APEX1 GTF3C3 GPNMB RPL18A HLA-C BCAS3 GMPR TYR CEPT1 HLA-A TMBIM6 WDR3 HSPH1 NDUFB7 CCNB1 POLR2L PSMC5 NOMO2 ARFGAP3 ZBED4 CLCN7 PARP14 SMTN NDUFA3 UFD1 DUSP6 DEK PEX1 ARHGAP24 HS1BP3 CAPN3 UBA1 SPATC1L ATP6V1B2 EIF4H CBX4 LAMB1 EPC1 DPP9 PARVB TUBE1 RPL15 PKM RNF216 SPG21 KLHL24 SACK1G STAU1 KDM1A RAD23B ARHGEF2 PPP4R3B CHD1 PDE12 MAPKAP1 MGST3 CCT8 POLR2C RNASEH2A ATP1A2 UTP6 RPL34 KXD1 ELOB SREBF2 ROCK2 FN3K RPA2 PRPF19 MAGED2 CPSF2 RIOK2 FTSJ1 ATP6V0D1 NES FBXO21 CNOT2 PDCD7 MAN1B1 CD99 PSMD14 CFDP1 IVNS1ABP UCK2 UBE2T KDM1B MYC PA2G4 RNF25 HMG20B EIF2AK1 YWHAB CKS2 MYL6 HEBP1 TMEM147 PBK TIMCC PARP8 UQCC5 ETV4 LPXN ERCC2 DNAJB14 CIT CPSF1 PEA15 WDR20 DYNC1H1 VPS41 OSGIN2 DHX40 CCT3 GNG5 PICALM CKAP5 HLA-DPB1 PIGB ACSL4 SENP5 ZCCHC8 BICD2 SF3B5 GET3 TRPC4AP EXOC2 TBC1D7 DHDDS BMS1 LSM4 AFF4 SPCS1 FAXDC2 ZNF441 RPL28 GFM2 NISCH CHEK1 GSN COPS6 SPTBN1 CNOT8 PIM2 ACTB RBM23 ASAP1 ETNK1 CLPTM1 FDFT1 ARHGAP11A SEC61A1 EIF3CL DYNC2H1 DHPS ZC3H11A NUF2 KMT5A TRIP12 CCNE2 G2E3 RINT1 TYMS SGK1 PBRM1 MTCH1 POGZ POTEJ SKAP2 HNRNPA1 TNPO3 GANAB CKAP2L MORF4L1 TYRP1 RPUSD1 INTS8 UTP14A UHRF1 DHX33 GADD45B KCTD9 MYO10 CYC1 TENT5C HMGCS1 SURF4 TMEM39A MED19 TTC27 LONP2 EXOSC4 FRMD8 ARHGAP1 EP300 GNB3 YARS1 LIMS1 CAPZA2 DHX15 ARPC2 VPS4A SPTBN2 PRDX6 RPL10 RPTOR KANK2 NUP107 COPG2 ADAM10 SEC23IP USP14 EMC1 IL16 WDR19 MARCHF6 PARP12 VIM SRPK2 TLN1 ACTR10 CGGBP1 ANKRD17 MYO5A SPECC1L STARD7 PRKDC RBM42 NAE1 PACS1 RNF111 SAT1 ZNF207 TUBA1B ARCN1 RRM2 DPP7 MFN1 RPL3 KLHL27 LGMN SRGAP2 PCM1 RHOB PSMD6 SIL1 CCDC82 BORA UTP4 BAZ1B IARS1 TUBA1C CAD SUGT1 CCT7 ZNF384 NUP98 VDR HDAC9 SUPT4H1 TMEM106B DCAF13 G3BP2 ARHGAP5 INSIG1 DDOST PPM1A ANXA5 AHR TPI1 ARHGEF10 AMFR ATF7IP RPS18 TUBB3 ARID1A TOPBP1 AFG3L2 TUBGCP2 KLHL5 ARAP3 RTL8C TANC1 ABCD1 PALS1 PPP1R12A SASH1 PDAP1 TRHDE INTS11 SBF1 CAMTA2 SYNCRIP YPEL5 HNRNPA2B1 CHMP3 IFIH1 POLR3C ASH1L ZFYVE16 YBX1 CDK2 KCNAB2 RPL23 RHPN2 FBXO3 TFIP11 EXOC4 FXYD5 CIAO1 SETD7 CHORDC1 YWHAG TASOR2 ANKHD1 EEF2 PKP4 ANXA2 SIAH1 PRELID3B CYB5B NASP NDUFB11 GSK3B SLC35A3 PTPRG POLE NDUFC2 UBR5 CREB3 MINK1 BUD23 PFN3 PRKD1 PTCD3 TSEN34 MAP4 DHX29 NDUFS7 TUBB DYNLT3 WDR47 H4C1 HNRNPK DYNLRB1 LOXL3 ZMYND8 TCAF1 ZGRF1 SORT1 FAU SLC25A3 CMC2 SAFB SSB FUBP3 RPS3A PARD3 COPB1 TIGD1 MAT2A PPP2R3C MCM3 HDHD2 PPA1 BNIP3 TRIM35 APPBP2 SYMPK LOXL4 CHERP RTKN AP2S1 ATG5 SNRNP200 SNCA VPS26A PUS7 TPR FLNA ANKRD13B KIF20A URB1 GIPC1 KBTBD6 CDK5RAP1 DST PPP5C SND1 EIF4A1 PGAP1 SSR4 KIF2C
Column: 41467_2020_16588_MOESM5_ESM.xlsx-3_7_IPC298_1-Unnamed_2
Caption: DMSO for each cell line, and data were normalized using hipMHC standards (Supplementary Fig. **3**)  Supplementary Data 3

Genes (1719): IL24 SLC25A3 LMNA EPC1 WDHD1 DHX32 MAU2 MT-CO2 KPNA2 OSGIN2 ARHGAP35 MFN2 SCD RPS11 CLIP2 PARP14 MGST3 ACSS1 MTIF2 SLC27A1 UBE2NL VPS26A CPSF6 RBBP7 DPP7 SRRD PSMD8 CEP85L BLOC1S1 FNTA INPP4B TENT2 CDC27 FAM91A1 KDM1B SNCA CHERP TERF1 ODC1 ARHGAP5 AKR1A1 CLIP1 DPYSL2 SHKBP1 CHD6 AHR KIFBP NUDT12 WDR17 EMC1 APC SDC3 TGOLN2 AHCTF1 CCDC88A MT-CO3 HMGCR RAB3A HNRNPA2B1 GPNMB CBX4 EHD2 KLHL42 KIF23 ZMYND8 MTR NBEAL1 VPS41 SEC31A IRS2 PSMD6 ATP2A2 FLT3 MATR3 RSU1 TCF25 TOPORS ZNF441 LAMB1 MED12 CD63 MYLIP COPS6 RAN TP53BP1 MBTPS1 RPL18A CDK20 TMEM181 SRPK1 PALS1 NEFL PPP1R12A EWSR1 CALML5 ADCY9 ZNHIT3 HSPBP1 PRKD1 ZNFX1 DNAAF5 CSNK1D EIF3CL APPBP2 ZNF24 GBA2 MORF4L2 DGKZ RPL10A PIAS3 SEM1 AQR STMN1 RHOC ATP6V1H FAM120A CKAP5 AZIN1 CCZ1B BMS1 GEMIN4 NTMT1 TBK1 COX6C ATAD2 MMP17 YJU2 PRPF8 ICE2 TANC1 VPS4A GIPC1 SIX5 MIMS1 FYTTD1 VAMP2 EIF4A1 COX11 PPM1A TMBIM6 SPRYD7 ALAD SART1 HNRNPK CDCA8 PPP3R1 BAIAP2L1 ARHGAP1 BRF1 KTN1 MTCH1 ZNF45 ID4 TOP6BL TCAF1 PGAP1 UBXN1 POLA1 CHORDC1 ATP6V0A1 BCAS2 GEMIN5 TPI1 ASCC3 STAU1 HMCN1 PPP1CA RNF213 HNRNPA1 MCM4 CCDC82 FKBP4 GYG2 PXN TOP3B ARIH1 FTO ACTR1A SLC35B1 COXFA4 RARS1 TPR CLTCL1 ENSA STAM HDAC9 IRF2 ARCN1 BCHE SCARB1 SMC3 CCT3 ETNK1 TLN1 RAC3 KIF20B ITGA4 PRPF19 SKIC3 SACS ETV1 KMT5A CHM NACA KLHL7 MICA EDEM1 CEPT1 AP3D1 FLOT1 NBAS BRAP PSMC2 ACAD9 CLIC4 TMEM242 SUPT16H CTNNB1 SUPT4H1 INTS11 ERBIN SNAPIN AKT1S1 NDUFB11 TMEM18 KLHL17 BUB3 DNMT1 ZBED4 AFG3L2 TUBGCP2 USP14 TYRP1 NRG2 HECTD1 PJA1 TGFBR1 PARVB PRDX6 FBXO21 HIF1AN DST SHTN1 FAF2 KRT3 DEK TRIM34 TRIM2 MMADHC DCAF7 ADAM23 URB1 HECTD3 SRPK2 PCNT SAFB CIITA PSMA2 JOSD1 CDC16 PLXNB2 CCT7 RHPN2 HGH1 GAB2 MIF CCT4 ANAPC5 CD99 POP7 SLC9A8 PLCD1 ADD3 RAD18 RPP21 WDR18 CELF1 NNT NT5C3A EIF2B5 NCBP1 IARS1 COX5B TXN STRIP2 RSRP1 SLF1 NANS TRABD CDK11B ANP32E RFC4 CHAF1B PACS1 TUBB6 CAB39 AMBRA1 TSPAN10 UGDH SOAT1 NOL3 AHRR STAT3 GEMIN6 DBT ATP6V1B2 RPL15 CDC73 GSK3B IL16 FXYD5 SMARCA4 CNOT1 SPTAN1 GPSM2 MDGA1 PTDSS1 RPL3 KRT10 ENDOD1 GPM6B ACTR2 TRRAP RANBP2 PPP4R3B FAM219B HSPA4L TUBE1 PBK SAR1A ETV3 PALM2AKAP2 DIP2B NOL11 C17orf75 PHF12 CHMP3 IPPK ARV1 UAP1L1 LAS1L MAT2A IK ACAD10 KMT2A VPS13C ERCC5 SETD6 MMS19 MKI67 BRD3 OSTF1 LPIN3 CPNE8 KIF20A AGL AFF4 SF3A1 SENP5 PFN3 ZNF263 METTL26 RND3 FARSA H4C1 FRMD4B UCK2 CLIP4 RPS3 ZSCAN25 INPP4A SBSN MYO10 TTL ALKBH2 BTBD3 POGZ CWC22 TNPO2 GTF2F1 RAPGEF2 CDK12 AFG2A TALDO1 GAN TNS2 LLGL1 PTK7 ST3GAL1 SYMPK ACP6 RIF1 NFE2L3 HIF1A MBLAC2 MET LYST PRRC2C PCYOX1 SPHK1 SSR4 DDB1 ANKRD17 MTCL2 MRPS14 HNRNPUL2 ING3 RPGRIP1L HSPB1 GGCX PATL1 RBM42 TTC27 UNC13B LRR1 VPS13A DCBLD2 SCAF4 PALLD NUP155 SRGAP1 CCNT2 SPCS1 ARL17A SON TUT4 SETX CENPE RRBP1 CADPS2 PPP2R3C WDR70 FKBP9 MFN1 PRDX1 GPD2 CIZ1 PNKD PHB1 G3BP1 NBPF19 TYMS COMMD3 RIT1 SUPV3L1 ARHGAP24 NOL6 PIK3R2 SLC35A3 SPG21 CHST12 TRAPPC6A RHOBTB3 VEPH1 STING1 SPATS1 PYGL BTBD2 NUP98 PARG COPS8 HSPH1 RPN2 ASPM MCMDC2 STARD7 NUP93 CAD AP2B1 CHD1 CSNK1E SERAC1 CEP97 RTN4 LRWD1 KIF18A MAPK6 FDPS KANSL1 STAT6 DDX21 ARRDC3 PIK3CD SLC4A3 RNF216 MDN1 HS1BP3 DCAF13 LMF2 AKAP12 MOAP1 SNTB2 PYGB CRTAP HCFC1 IARS2 KBTBD6 ABCA5 RPL9 STAG2 GTF2E2 ZMYM3 S100A1 HAUS7 SGK1 LARP4B PCSK6 FNBP1 ELAC2 RFC5 ECPAS ANKRD50 ZNF749 PRELID3B IRAK3 IFT38 KDM5D SNRNP200 DUSP6 ANXA5 IFIH1 ZMYM2 OAF QTRT1 MYL12B ECD HK1 PKN1 ARHGEF40 CGGBP1 SF3B3 TXLNA NPRL3 HIGD2A PATJ ST7 EIF4A2 IRF9 SHC1 TIMM23 MYCBP2 SMG1 YEATS4 PRDX4 PTBP1 NBR1 AMD1 SATB2 CLPB ACTB TIA1 IVNS1ABP TBCK DYNC1I1 SRSF6 FLNA NOP53 ERLEC1 TUBB CYC1 DYRK2 GUF1 NAMPT TOP1MT SLC25A32 HYI NUCB1 SH3GLB1 NLN POLR2L NOP16 PLEC TRUB1 GATD1 RNF144B DYNC2I2 C19orf25 PICALM DYNLRB1 TNC AP4B1 PEX1 CPSF2 GON4L ACSS2 SELENOK GRWD1 MYO1C TNKS NFE2L1 UBA1 EEFSEC LTN1 EIF2B2 PCYOX1L FASN GAK OGA PLRG1 CTSK MYO5A UGP2 SYDE1 UTP20 IFT122 SUGT1 C10orf88 MORF4L1 SRRM1 TBC1D4 LONP2 PRP4K RTKN2 ELP3 TMEM147 DZIP3 BTF3 SIL1 VDR GAD1 RRM2 NAA25 RNPS1 FTSJ1 MSH3 ATP6V0A2 WDR36 TENT5C SUGP2 TMEM106B EIF4G1 INTS5 SYNE2 BAZ2A EXOC4 PJA2 BTBD9 ZNF460 PCM1 EIF2AK2 AKT1 TKT REV3L CAT SBF1 DLG3 GTF3C3 FRMD8 ERCC1 CD99L2 FAM120B TRIM4 PTCD3 UBE4A STOML2 LRRC42 NME6 EIF2S2 SNX17 CDC7 CLIP3 GNA11 FAXDC2 CORO1C PHF10 CEP15 TRIM44 KRT9 YPEL5 NUDCD2 NUCLEOLIN WDR24 MAPKBP1 CCT6A UBE2T KCNAB2 CTPS1 DNAJB6 MVP DHX33 SELENON TAP2 PEA15 TERF2IP ZC3H12C NRROS TIAM1 CHEK1 NPLOC4 REXO2 SLC7A6OS SMU1 BUB1B GNAI2 ZNF316 PMPCA HYCC2 CDAN1 RPUSD1 SRGAP2 SLC38A10 TTI2 COG6 DHX15 SPC25 PARP1 S100PBP STRIP1 AEBP1 BBS4 ABL2 TUSC3 SPECC1L CANX TTC13 ARSG B3GNT2 EHD3 ABHD4 PLEKHB2 EIF3J CEP192 OSBPL1A OCIAD1 NELFA THOC5 TSEN34 ELOB LAMTOR4 MTMR6 FN3K CRAMP1 EPS15 GBF1 FDFT1 WDR46 COPA DHDDS COMMD8 DUSP4 MLPH BCAS3 PPM1K KARS1 DHX9 TEP1 PRKDC ATF4 MYH9 DLC1 RAB7A JAZF1 SLC7A7 PPFIBP1 RTF2 GRK2 DAPK1 IDH3A PPTC7 H2AZ1 SPATS2L FBXO32 NFE2L2 ATP1B3 ABCA7 PCBP2 GTF2B MID1 ZNF207 CORO1B GFM2 NMRAL1 GOT2 RPL34 MYO1E TMEM161B UTP14A DIAPH3 RAPGEF6 ATG5 ACTR10 LGALS3 MRPL15 UBXN6 TRAF4 SDCBP LDAH UCHL5 HNRNPH1 MTREX MTOR MAF SF3B2 HLA-DOA IGF2BP2 NUP214 KLHL11 MX1 PLA2G15 UHRF2 SMARCA5 MSRA EIF3K APOO TCHP GMPR2 ARFGEF2 NSUN5 COX6A1 CPPED1 TSN MAP3K7 GCHFR FNBP1L JUND ANK2 APOOL SIN3B XPO6 ETV5 SUN1 SLC71A1 PATZ1 MKLN1 PSMC5 NFIX POLR2A NDUFS7 HSPA2 SPTLC2 GNPAT SPG11 CNOT8 TIAL1 NCDN LPXN FRYL TIMM13 WDCP NOC4L ZBTB40 GNB2 LIN37 DSC1 APOBEC3B UCKL1 AMOTL1 METTL3 NCOR1 MCM3 PDRG1 PAQR7 LRCH3 ALDOB TTR MRTO4 CMC2 IBTK NUDT3 ETFA HSD17B4 PPME1 MYG1 FREM2 BUD23 UBAP2 MBIP ACACA VIRMA LRRC1 EIF1B GPAA1 NUP205 WARS2 ATF7IP TOPBP1 SAV1 PEG10 POLE IGF2R DAAM2 CDKN2A LIG1 CLUH NNMT WNK1 DXO RPL13A C2CD3 MAP3K2 PUS1 GAPDH EEF1E1 ATPAF1 E2F7 UBTF LZTS1 COG1 DYNC2H1 WDR47 NDUFB7 KANK2 HHAT CYP51A1 KLHL21 PARP8 EP300 PNPLA6 NF1 PAIP1 CNNM2 UPF2 FBXO11 KYNU DEGS1 PCGF1 DUT HSF1 ZNF121 SUFU CCND1 SPOPL IFNAR1 WDR19 PPP2R1A RNPEPL1 SLC5A6 PSMA3 RRM1 EPG5 ERCC2 ZC3H7A WDFY1 ARHGEF3 RHOBTB1 NUP42 ZNF607 EIF4A3 AKIRIN1 PMEL MAP1S MSH6 CAMTA2 NAB2 APEX1 CDC5L SNX4 PTGR1 DDX5 CLASP1 ATP9B TINF2 ZEB2 MRPL19 FMN1 PPP2R3B ASTN2 LMTK2 HLA-A EPB41 SORT1 COLGALT1 BRD2 TMF1 AP1B1 KLHL20 MDH1 BAG5 TBC1D7 NES ALPK1 GCN1 NAPA UBR2 SND1 ABCD1 SYNE1 ZBTB24 DYRK1B RIN1 LPIN1 QSOX1 RNF145 COPG2 DDX19B SACK1D ESYT1 GADD45B XAB2 HTT RPL23 USP48 CSNK2A1 KLHL5 EIF2AK4 QPRT RPS8 ERCC3 FLII L3MBTL3 RPS27A CALD1 SKIC8 GMIP LYN PC ATP6AP2 LRP1 TTC7B PIK3R4 GET3 EIF2AK1 ARMC9 PSMB4 DDX39B ACOX1 CDK5RAP2 HNRNPM PKN2 TRIOBP TRIM26 FASTKD4 FURIN RPAP1 EEIG1 PEBP1 PTGR3 ARHGEF10 CACYBP MYO9B PSMC1 CUL4B ECT2 FKBP1A TTLL12 ZFYVE28 CSNK2B TMEM218 SUMF2 EEF2 XRN1 SMARCAD1 AP5Z1 TYR XRCC6 FLG TOR1AIP1 XDH RTL8C UTP4 SLMAP PIM3 BNIP3 TPX2 PPFIA3 NDC80 PLCG2 KNL1 ALG9 NCKAP1 PSMB3 CKS2 AZIN2 MRPL48 VPS53 DBI COPB2 ZGRF1 BMPR2 NRDC DRG1 PPP1R10 WDR12 SLC6A15 INSIG1 CENPF USP36 TRIM37 TIMM29 RIN3 ATM MCC DHPS ZNF598 SPIRE1 USP20 YWHAZ PRPF40A ADSL TOM1L2 ADCK2 HMMR ARAP3 NAA50 RIOK3 SP140L SEC14L5 ZMYM4 POLR2C NEK6 PDE4B RUBCN ASB8 PNN EPN1 CEP85 RPA1 SF3B5 MT-ND6 TRIM8 CRYL1 DYNC1H1 PDCD6 KLHL27 CEP41 KMT2D ATP5PB SAP30 INTS4 MINK1 USP38 COL5A2 TOMM7 CAVIN1 ADSS2 P3H4 DDX42 DDX20 ASAP1 EXOC6B KMT2E CCNE2 AP2M1 BTN2A2 RINT1 LSM4 VPS35 UHRF1 TRPV2 IPO8 ZBED6 TMCO1 EFHD2 CENPI CCDC12 SH3D19 SLC71A2 GDI2 MTX1 QPCT RRAGA ATG4B TSC2 AHSA1 SNU13 NASP GABPB1 GINS3 ASAP2 KIFAP3 FRMD6 ITPKB XRCC1 SKA3 SNX18 MCRS1 MDM2 XRCC5 LTBR MTMR14 TULP4 ITPK1 MOCOS PRORP USP16 GPS1 POLD2 POLR3C EIF3H ART3 CAPRIN1 ACTL6A PIGK YAP1 NSMCE4A STAMBPL1 LATS2 G2E3 SEC61A1 RTL6 PDCD7 CSDE1 SKAP2 DYNLL1 BAG3 ATAD1 LGMN DHX58 STX5 BUB1 PIK3C2A TOLLIP UTP11 KLHL24 GSDME PPM1B KCTD9 NUF2 TOMM34 SKI MAP7D1 SOX6 PKM PPP5C CDC50A CIT NUP35 AP1M1 P4HB COMMD6 TCERG1 SIGMAR1 DDIT4 ADAM10 PPA1 FAU PFAS EEF1G BOP1 PIGB STK4 TRIM24 NOL7 HTR2B CYP4V2 SLC30A6 CDK5RAP1 POLR2H KIF22 SPTBN1 ATP1A1 ALG5 ASAH1 GIT1 HDHD2 HDGFL2 UBE3C RPS7 SACK1G SPTBN2 RALGAPB RFX1 CASP6 DENND1A NCOA4 STXBP4 CD109 COX4I1 PPP6R3 ZNF217 BYSL TAF8 OSBPL9 TENM4 TELO2 PRKAR1A BIN3 TRIM55 NDUFC2 ST6GALNAC2 ZFYVE16 MAGED2 ATP6V0D1 TIGD1 PSMB7 RPL10 ANKRA2 VIM RBM3 SRP14 ANKRD36 AFAP1 BMP2K ARHGEF2 TNPO3 RUSC2 USE1 PBRM1 HLA-C TRHDE TRAF1 AAMP POLG ETV4 ELOVL1 EIF3L NRP2 ATR SP3 PARP12 TIMCC ACOX3 ZBTB4 PDAP1 RPN1 SUV39H1 SPTBN4 KRT84 BZW2 PCLO ACAP2 PIK3CB EIF4H RNF14 CDH17 DDX60L PSMD2 PCDHGC3 TOB2 UBE2Q1 ELOVL5 WASL CWC27 DPY19L4 SNX14 AHCYL1 UBR7 GSK3A LAMA4 ACOT9 COPS7A NUMA1 KPNA4 TONSL FBXO3 KIAA0930 APLP2 IPMK KLC1 HLA-DRB1 SNX19 NUSAP1 GNAT3 BCAR3 MDC1 YWHAG SGO2 ABI1 SYNCRIP RPL7A KIF3A ASB1 ERBB3 HAT1 OSBPL2 RTKN HDLBP PDXDC1 SH2B3 ARHGAP26 SGCE LAP3 TRPC4AP PHLPP1 RBM25 WDR43 B2M BCL2L1 UBE3A DPY19L3 PSMD14 EFTUD2 HUWE1 RIOK1 FARP1 PUM2 ANKRD27 SDAD1 INTS1 PDIA6 PUF60 CNPY4 NUP107 ZNF280A MLANA TMEM214 DIABLO SNX9 PCMT1 PUS7 BAZ1B EEF1AKMT2 ZFP36L1 SERPINE2 ZNF444 MAPKAP1 POR EIF3I UEVLD ZNF264 CCNB1 UBA6 TMEM38A DDX60 SNX7 TRIM27 PIGM RAD23A ETS1 MYL6 ODF2 RPL28 MAP3K1 PLEKHM2 CEP104 PEX3 ZC3HAV1 AMZ2 DEPDC7 ILF3 G3BP2 SPATC1L SYNJ1 SF3A3 CPSF1 ARPC3 COP1 CMTR1 SFPQ TMOD3 TAX1BP1 EPS8L1 EIF3B IPO7 HLA-DPA1 SNX30 STAM2 HDAC3 CCDC121 RPA2 PTPRG ADGRG1 CCT8 NDUFA3 FLNB JRKL EHMT2 L1CAM C1D VASP WDR3 SCRN1 FBXO6 ATF6B SSB KDM1A HNRNPF LIN54 KIFC3 PPP1R12B FXR1 ORC3 DONSON SCN8A SMARCA2 RRN3 NCKAP1L RPSA COX5A CAST TMEM126B CLIC1 CSPG4 HMG20B ITPR3 INTS8 TOP1 SREBF2 TTC8 MAP4K4 MYOF RBM23 ZFAND5 SMTN JAK2 NAE1 TRAM1 BICC1 HMGCS1 NFIL3 KLHDC2 SLC67A1 SEC22B CEP170 CHCHD7 TRMT6 MED1 ERMP1 TUBA1B FANCM GLTP EIF2B1 UHMK1 ZNF282 CAPN3 NQO1 STOM DLL3 XPO4 POLR2B GSTP1 PTTG1 VPS37A PROS1 HELLS AMFR BSG LRRC59 APPL1 SIAH1 ISG20 SDSL ACSL4 ARFGAP3 NUP160 NCLN KAT2B COPB1 TMEM192 TFIP11 CAPZA2 HPS3 SACM1L ARMCX3 TM9SF2 ZMAT3 DAAM1 DPP9 BLTP2 KIF7 GTF3C2 SLC25A5 HSPA8 IFIT1 EIF2D STRAP DCAF8 NAV3 DDOST UBR5 TXNL1 HACD2 TANGO6 MICAL3 RHEB FOXJ3 PAK1IP1 MAP4 MELK RNF25 NISCH CCT2 WDR48 LSM14B TLK2 FAM120C LIMS1 GYPC GTF2I TRIB3 ASPH TNPO1 RNASEH2A CLTC CREB3 DLG5 CLP1 TSG101 SSX2IP CSTF3 ANAPC1 SEC23IP BBS9 LTAP1 DNAJB1 GHITM PIM2 THADA NIBAN2 NMD3 HEBP1 PODXL2 ACSL1 SNAPC2 GUSB C1QL1 TYK2 HEY1 CYB5B ENO1 GALNS SAMD8 TOB1 EEF1A1 RPTOR GPR143 WASHC4 MMS22L AP2S1 USP34 LOXL3 SETD7 AP3S2 CLPTM1 ANKRD13B MIDN UBE4B POLD3 SCFD1 KDM3A SIPA1L1 UBAP2L ITGA6 TSLIG3A PARP4 INTS10 TRIP12 HK2 BRD8 CCDC50 C6orf89 FUBP3 TLR3 ALDH3B1 PDE4DIP TBC1D16 ARHGAP11A DCT EEF1B2 TOP2A CDCA7L DDX52 ALB MYO19 CYFIP1 SMYD3 PDE12 SFI1 ZMIZ2 NOMO2 MEA1 ATXN2 LENG8 RASIP1 GUCY1A2 FEM1C STK36 ILK UBE2R2 VAT1 KMT2C UTRN NVL PFKFB3 PKP4 MKRN1 UNK RABGAP1 KMT2B SOX10 ZNF697 CDT1 EXOC2 PLP1 SVIL RICTOR DHX40 SNX8 NAV2 ARHGAP18 TRAPPC2L NSMCE2 ATP7A ZC3H11A KRT1 TPCN2 HNRNPLL ANXA2 ZCCHC8 PFDN6 LDOC1 NIBAN1 PRC1 CEBPZ MCM7 TNKS2 UCN2 GRSF1 BICD2 FYN AHNAK POT1 NAP1L1 ATP5ME PI4K2B FZD2 FAR2 ZNG1F MED19 RIPK1 TTC14 XPO1 TRADD MMP8 FANCD2 SLIRP TTC19 RAB18 MUL1
Column: 41467_2020_16588_MOESM5_ESM.xlsx-3_8_IPC298_10-Unnamed_2
Caption: DMSO for each cell line, and data were normalized using hipMHC standards (Supplementary Fig. **3**)  Supplementary Data 3

Genes (824): NOP56 ITGAV EXOSC2 NDC80 RPL19 SELENON INTS13 CPD SIL1 DEGS1 AHNAK FKBP9 VPS33A UBR4 STEEP1 CLASP1 SNRNP70 NPLOC4 NISCH RPL12 TMEM14B DDX46 IFT27 ERBIN RNPEP ODF2 SHC1 NDUFB11 IMP3 ANXA2 FBXO32 NONO SUGT1 DNAAF5 CCT5 GDF15 COX5B ZBTB38 IQGAP1 COA3 KPNA2 CDC5L ARHGAP45 MED23 ANXA1 SMTN PA2G4 HRH1 PRCP AURKB LDHA ERGIC3 PELP1 TSLIG2 AIFM1 THEMIS2 RPL27A MBIP DDX3X RABAC1 XPO1 RANGAP1 TRIM44 ARMC9 FAM50A SQSTM1 SEC31A TDRD7 ZFR FARP2 PET117 KBTBD2 ATOX1 EFR3B DCAF13 RPS8 ABCA5 PATL1 TNPO1 TIPRL AARS1 ID3 BICD2 BTG1 FBXW11 RPN2 BBX ADAT1 TRPC4AP USP7 MICU2 PSMB3 CGNL1 GTF3C2 GPN1 RPS5 STXBP4 ZNF143 MDP1 HPS4 NUCLEOLIN TCF25 SF3B3 FAM76B ASB6 SART1 RNF20 TSC2 GTF3C1 TTC22 RGS10 TUBB IGHMBP2 CEP250 PPCDC IARS1 SETD7 VEPH1 H2BC12 KANK2 FUBP3 AKAP1 MRPL41 PCNA MED8 MET BAG5 SKIC2 HEATR6 HSPB1 YWHAZ ELOB SEMA5A DCBLD2 SON MED20 TMEM41B ARF3 VAPB VDAC2 CFAP97 PLS1 DHX15 TPD52L1 IKBIP TCF4 ABCA13 OSBPL10 ACSL3 TRIM37 RAN GPS1 CSE1L COPA FBXO28 STXBP3 SRA1 STX18 SFPQ RRBP1 PLD1 NRDC KRT10 FAM43A STARD13 SNX18 PHF3 ATP6V1C1 EIF4B TAP2 PSMD1 AAAS SNRPA LTBP2 CCT6A SCFD1 VIRMA PRKAR1A MYO10 ZFYVE16 VIM PNMA8A UBA6 UBA1 PRELID3B HSPA6 MED6 INPP5F FLNA DHX9 LRCH3 MED19 CD99 APEX1 PEX3 APPBP2 SPTY2D1 PGK1 RETSAT TMCO1 RHOB LPP DDX49 PSME3 RTKN RAB11A MAGEA12 GSPT1 LMNA PXK G2E3 BABAM2 CDK5RAP2 PSPH TYR GYG2 USP10 ZER1 KPNA5 RPSA CLTC MIF TMEM69 PSMA4 DKC1 RBM12B HDAC2 SLC75A1 MAP1B GAPDH ATP6AP1 NFE2L2 ECD SPTLC1 SLC6A1 CAVIN1 SENP5 TIMM50 MED12 LGALS3 COMMD9 EIF3H CNPY4 NOC2L STAT6 SRP68 PCBP2 RRM1 GNAS RSL1D1 NEK6 TPX2 MAGED2 CD2BP2 CNOT2 SRRM2 EXOC6B CTSD KDM1B SCD CSDE1 BTBD9 HEATR5B SLC38A10 DNTTIP2 MBOAT7 PABPC4 PRUNE2 XRCC5 ZC3HAV1 CCNI IMMT RPS16 SECISBP2 ARCN1 TGFBR2 ZBTB7B IGF2BP3 LYAR RPS17 SMU1 ANKRD44 HEXB SYNE2 TRRAP INTS8 EDC4 PMEL SOX4 KRT19 KIDINS220 CCND1 NBEAL1 MYL6 TIMCC CTTNBP2 SLC25A32 GMPR NUP155 MTHFD2 SGK1 EVI5 RPS3 TFR2 TIMM23B SND1 SP140 DMTF1 UNC45A CAPN3 RAB5C GALNT2 MRPL19 COL4A5 NOB1 TUBA1B CHCHD6 NEDD9 MCM5 RINT1 ZNF318 SRP72 DCT KIF5B RNF213 MLF1 EIF3F MTOR ZBTB33 GPHN TANC2 ANKRD52 PHRF1 SEC14L1 FASTKD4 TOP3B MLANA TBK1 ALG8 CLIC4 FAM199X IGBP1 FNDC3B MKRN1 COPG1 RAB7A CALU HNRNPD SCOC MOV10 SDC3 THOC2 LONP2 CELSR1 CD99L2 NIBAN2 TBC1D16 AZIN1 ATXN2L DNAJA1 USF1 GATC SNRNP200 SECISBP2L ACLY MRFAP1 CNTNAP3B CREM CAST DNAJC10 ARRDC1 SUMO2 SLC45A2 SEL1L TMEM67 SIGMAR1 VPS35 PREPL MAGEC2 FERMT2 TLN1 RPL35 IFI30 CALD1 CAPN2 TYMS DDTL NCBP1 PTBP3 PRR14L HLA-A FTO INTS3 ABCA1 PRDM4 ATP6V1A DYNLL1 MAP4 TPD52 DLGAP4 CCT3 AAMP LEMD2 NMRAL1 EIF2S3 RIOK2 CDK12 MIMS1 WDR19 VGF RAB5IF VDAC1 ZNF335 ZNF428 NOP2 SESN1 RFC5 ATXN10 APOL1 SHQ1 SEC11C USP36 FLII EEF2 COPS7A OAS3 SMIM30 NUP160 MACROH2A1 H1-0 CTNNB1 HIF1A SLC35B3 UBL5 SLC5A4 PANK2 HSD17B14 ATP5MF SNRPB2 DSTN MRPL43 ACP2 EIF5A CCNB1 ABCF2 TMEM147 SPTAN1 NSD2 CAD CA8 BTBD2 SEC23B TIMM17A RBBP5 OXR1 DHX8 PIR EBNA1BP2 FUBP1 ANAPC1 PLEC HNRNPA1L2 SYNJ1 OGT ATR NUP93 BUD23 GPR143 MSH6 DYNC1LI2 UQCRB PPP4R3B MEN1 SLC12A9 ADAM10 EHD2 TFE3 ARHGAP12 STMN1 IWS1 RTF2 EXOSC4 TWF2 IRAK2 POMP HNRNPA2B1 PCNX3 COMMD8 HMCES CASKIN2 RPS27A EIF3CL FRG1 SBNO1 RPS11 DROSHA ALAS1 HLA-E CFL1 NAGLU GTPBP2 PRAME IFT57 PSMD8 ATRNL1 BCL9 RFC4 PNN IFT172 SRXN1 FASN YTHDF2 MSH2 BRAT1 PSMC3 HIBADH DAB2 CBX2 UQCC5 PYGB TUBA1C RPL3 POLA2 MEGF10 SEL1L3 MITF CCT7 PHF20L1 IER3 CKS2 ATRX NTMT1 ARID4B NOC3L POLR3D NCAPD2 CENPE SLC25A5 COPB2 DYNC1H1 HSPA4 ATP5PD MAD2L2 DGCR6 TYW2 CTBS RNASEH2A IBTK NDUFB7 GREB1 COPB1 GTF2H2 IL6ST VTI1B KRT18 TRPV2 MCM4 UTP4 SSR4 TRIM11 ZMYM2 EIF3B AXIN1 ANP32E RBM28 RB1 GPM6B TMEM214 KTN1 PLXNA4 ANKRD17 HNRNPL SIK2 TCAF1 CAND1 SLC25A3 MED16 UEVLD SRP54 RBBP7 COPZ1 ECHDC1 GCN1 PCBP1 BTAF1 CD59 ABCF3 CAMSAP2 EPB41L2 ARHGEF26 DNMT1 MAGEB2 EIF4H RBM25 WDR26 KIF11 CNDP2 RPL4 MDN1 MFSD12 DRG1 FAIM NQO1 IP6K2 IFITM3 MRFAP1L1 RPTOR GGNBP2 AP3M2 MOCOS SPANXB1 CLIC1 RSU1 EIF4A3 TACC3 WASHC5 DDX52 WDR18 ILF2 MRPS7 GNB5 PRELID1 BZW1 EMC1 YME1L1 DNAH6 SRP14 PTBP1 SVIL RBM23 ATP1A4 NUP50 MAGED1 STARD7 CGGBP1 BCAP31 POLR3B NCLN USP22 EIF4G1 TRIP4 PARP14 VMA12 RPL24 PSMD3 ALDOA RTRAF EXT2 TRERF1 QPRT DDX6 FKBP15 RPN1 PEX26 PAGE5 NDUFA11 SFI1 RPS3A SOAT1 DERL1 ANKH ETV4 SMC3 NDUFS5 RPL10A KIF2C ALYREF SMIM20 SLC27A3 NUS1 ORC3 AP1B1 TKT SREBF2 KLHL7 CNOT1 SDCBP TTF2 COPS6 RPL23A PRPF19 AHCY ACTB MCM7 SMS XPO6 PKN1 MFN1 NCBP3 GNB2 LRRC40 GTF2E2 ADAM8 BRD4 IFT81 NUP205 HNRNPA3 PPP2R1A SCP2 NAV2 PEDS1 NENF URM1 ARHGEF18 ASAH1 TFRC TRIO PNKP TNRC18 UTP3 USF3 SNTB1 EPHX1 PSMD14 G3BP1 MYCBP2 GTPBP4 SLC4A3 RPL13A PCBD1 STRN TAF1B GMDS TENT5C PAPSS2 BTF3 PHB1 TSEN34 S100PBP TSC22D3 OTUD5 PSMA6 JUP NDUFC2 AP2B1 WDR36 HNRNPLL P3H4 SLC20A1 PLEKHH1 ZNF777 SMCHD1 GUF1 IRF1 SERBP1 TMEM9B IRS2 WASHC4 TSNAX HNRNPAB DAPK3 PUM3 OCA2 CHPF HNRNPC ARHGAP35 USP9X EEF1A1 RPLP1 IK STT3A SASH1 MYH9 YY1 GTF2I NOMO2 CCT2 HDAC10 HSPH1 EPS15 ORAI3 OSMR SCNN1A PSMB7 YIF1A ATP1A1 SKAP2 SMYD3 APC SDF4 DAZAP2 RPL5 PRKDC ZNF445 SELENOH PABPC1 PTGS2 CPNE8 PCCB RPS21 HUWE1 WDR48 UBE2B FLOT1 YBX1 CHD9 KRT80 PSIP1 PLS3 HSF1 CUL4B ANKHD1 TPCN1 RBM4 EXOC2 XPO4 SLC16A6 NCKAP1L ENC1 TPP1 TANC1 EEF1E1 HCFC1 SIAH1 VPS13B RPL32 CPN1 AQR ATP6V0A4 DCTN1 UBE2T KDM1A HERPUD1 TPR
Column: 41467_2020_16588_MOESM10_ESM.xlsx-Fig_5e-Gene

Genes (15): AIFM1 ATP5MF ATP5PD UQCRB VDAC2 TIMM17A IMMT SLC25A3 NDUFC2 ALAS1 LDHA TIMM50 VDAC1 COX5B ATP6AP1
Column: 41467_2020_16588_MOESM10_ESM.xlsx-Fig_5g-Data_is_presented_as_Log2_FC_of_Palbociclib_DMSO

Genes (35): IFI30 TDRD7 IFITM3 CMTR1 HIF1A CASP4 APOL6 CASP8 PTGS2 TRIM26 PSMB9 PTPN1 TAP1 ZNFX1 RNF213 UPP1 RIGI ARID5B LGALS3BP TAPBP TXNIP CDKN1A PARP12 STAT3 CD74 ADAR HLA-A PARP14 EIF2AK2 BTG1 CIITA MTHFD2 OAS3 NLRC5 STAT1
Column: 41467_2020_16588_MOESM10_ESM.xlsx-Fig_6c-Unnamed_9

Paper: PMC7265461 (part 2 of 2)
